Paper: PMC4822219
Gene lists read by software from the paper's tables and supplementary files (Rummagene). Names were converted to human gene symbols, whatever the organism studied; row order is not kept.

Column: main.nxml--31_Unaffected_genes
Caption: **Table 3**  List of the sequence variants detected in single and pooled MDA-MB-231 cells with details about the coverage of the next generation sequencing reaction. For single wild type cells we reported the mean coverage of the sequenced amplicon; while for mutated single or pooled cells we reported the mean coverage of the amplicon as well as the coverage of the specific mutated nucleotide position. When more than a cell is considered for calculation, the number of cells is reported in bracketsABL1APCATMBRAFEGFRERBB4FBXW7FLT3IDH1KITKRASMLH1PDGFRAPTENRETSMARCB1SMOTP53
Genes (31): AKT1, STK11, JAK3, SMO, GNAQ, SMARCB1, CDKN2A, NRAS, TP53, HRAS, FGFR1, EZH2, PDGFRA, BRAF, MPL, IDH2, FLT3, FGFR3, GNAS, CSF1R, NOTCH1, GNA11, CTNNB1, HNF1A, IDH1, PTPN11, SRC, ALK, MLH1, ERBB2, ABL1

Column: main.nxml--17_Partially_affected_genes
Genes (17): PIK3CA, FGFR2, ATM, SMAD4, PTEN, KRAS, APC, KDR, VHL, CDH1, EGFR, KIT, ERBB4, RB1, RET, FBXW7, MET

Column: main.nxml--Gene
Genes (18): MLH1, TP53, IDH1, SMARCB1, EGFR, KIT, KRAS, PTEN, FLT3, FBXW7, ATM, ERBB4, SMO, ABL1, PDGFRA, RET, BRAF, APC
